Paper: PMC7494540
Gene lists read by software from the paper's tables and supplementary files (Rummagene). Names were converted to human gene symbols, whatever the organism studied; row order is not kept.

Column: v1.xml-TABLE_4-Gene_symbol
Genes (13): ADGRL1, AGRN, CXCL11, DEXI, EMCN, ENO1, FLT3LG, GAPDH, KRT18, KRT8, PECR, SSB, VIM
